Paper: PMC11863701
Gene lists read by software from the paper's tables and supplementary files (Rummagene). Names were converted to human gene symbols, whatever the organism studied; row order is not kept.

Column: main.nxml-Table_1-Biomarkers
Genes (15): BCL2, BCL6, CCND1, CD14, CD19, CD2, CD22, CD33, CD34, CD38, CD3D, CD3E, CD3G, CD4, CD8A
